Paper: PMC8339426
Source: Rummagene, which extracts columns of genes from supplementary tables. Genes are given as human symbols even where the study used another organism, and not in the table's order.

Column: Table1.DOCX-0-Gene_Names
Caption: Click here for additional data file
Genes (109): ADM AFAP1L2 ATRN BACE2 BCL6 BDKRB2 BLNK BMP6 C3AR1 C5AR1 CAMK4 CAMP CCL20 CCL23 CCL3 CCR1 CCR3 CCR6 CCR7 CCRL2 CD14 CD163 CD40LG CD5L CD96 CEBPB CHI3L1 CLEC7A CLU CNR2 CXCL1 CXCL2 CXCL5 CXCL8 CXCR2 CXCR6 DAB2IP ELANE ELF3 F12 F2RL1 FFAR2 FOLR2 FOS FPR1 FPR2 GRN HFE HMOX1 HRH4 ICAM1 IL13 IL15 IL17D IL18R1 IL18RAP IL1B IL1RN IL23R IL25 IL36A IL36R IL4 IL5RA JAM3 JUN KIT LGALS9 LOXL3 LRP1 LTB4R LY75 LYZ MS4A2 NFAM1 NFKBIZ NLRC4 NLRP3 P2RX7 PF4 PF4V1 PPBP PRKD1 PTAFR PTGES PTGS2 PTX3 PYCARD RASGRP1 S100A12 S100A9 SDC1 SELP SERPINF2 SLAMF8 SLC11A1 SNCA STAB1 TBXA2R TCIRG1 TIMP1 TLR10 TLR5 TLR8 TNFAIP6 TNFSF4 TREM1 TREX1 TRPV1
